Gene lists read by software from the paper's tables and supplementary files (Rummagene). Names were converted to human gene symbols, whatever the organism studied; row order is not kept.

Genes (14): NOTCH4 DLL1 SOX2 JAG1 NOTCH2 HEY2 HES1 NOTCH1 HES2 JAG2 HEY1 DLL4 NOTCH3 DLL3
Column: MC-64-1392.nxml-TABLE_3-Jagged_Notch_gene; MC-64-1392-s003.docx-0-Gene

Genes (7): ZEB1 VIM SNAI1 TWIST2 ZEB2 TWIST1 SNAI2
Column: MC-64-1392-s001.docx-0-Gene

Paper: PMC12272820
